Paper: PMC11665939
Source: Rummagene, which extracts columns of genes from supplementary tables. Genes are given as human symbols even where the study used another organism, and not in the table's order.

Column: main.nxml-Table_4-Unnamed_6
Genes (5): PLA2G6, NEFL, OPA1, MPZ, ATP1A3
